Gene lists read by software from the paper's tables and supplementary files (Rummagene). Names were converted to human gene symbols, whatever the organism studied; row order is not kept.

Genes (50): ABL1, BAZ1A, BCL11B, BCOR, CCND3, CDKN1B, CDKN2A, CDKN2B, CNOT3, CTCF, DNM2, DNMT3A, EED, EPHA7, ETV6, EZH2, FBXW7, FLT3, IKZF1, JAK1, JAK3, KDM6A, KMT2A, KRAS, LEF1, MED12, MLLT10, MYB, MYC, NF1, NOTCH1, NRAS, PHF6, PIK3R1, PTEN, PTPN2, RB1, RPL10, RPL22, RPL5, RUNX1, SMARCA4, STAT5B, SUZ12, TCF7, USP7, USP9X, WAC, WT1, ZBTB7A
Column: 41416_2019_647_MOESM1_ESM.xlsx-Table_2-Unnamed_3
Caption: regulation and transcription and ultimately clinical outcome repeatedly co-occur within specific subgroups (Supplementary Table **S1**)  Supplementary Table S1. Summary of genomic lesions associated with specific subgroups of T-ALL and potential co-existing genomic alterations

Genes (48): ABL1, AKT1, ARID1A, BAZ1A, BCL11B, BCOR, CDKN1B, CDKN2A, CNOT3, CREBBP, CTCF, DNM2, ETV6, EZH2, FBXW7, FLT3, HOXA10, IKZF1, JAK1, JAK3, KDM6A, MED12, MLLT10, MYC, NF1, NOTCH1, NRAS, NUP98, PHF6, PIK3CD, PTEN, PTPN2, RB1, RPL22, RPL5, RUNX1, SMARCA4, STAT5B, SUZ12, TCF7, TLX1, TLX3, USP7, USP9X, WAC, WT1, ZBTB7A, ZFP36L2
Column: 41416_2019_647_MOESM1_ESM.xlsx-Table_2-Unnamed_5

Paper: PMC7028932
